Paper: PMC12292546
Gene lists read by software from the paper's tables and supplementary files (Rummagene). Names were converted to human gene symbols, whatever the organism studied; row order is not kept.

Column: biomedicines-13-01740.nxml-Table_1-GENE
Genes (33): RANGRF, TPM1, ZFHX3, GSTM3, DSG2, SCN2B, SCN1B, KCNJ8, TCAP, GPD1L, CASQ2, SLMAP, SCN10A, KCNH2, SCN5A, LRRC10, LMNA, CACNA1C, KCND3, HEY2, HCN4, PKP2, ANK2, SEMA3A, KCNE3, FGF12, TRPM4, RYR2, SCN3B, ABCC9, DLG1, RRAD, TMEM168
